Paper: PMC13594626
Gene lists read by software from the paper's tables and supplementary files (Rummagene). Names were converted to human gene symbols, whatever the organism studied; row order is not kept.

Column: v1.xml-Table_1-Target
Genes (6): TNFRSF8, CD19, GPC3, TNFRSF17, CD22, SLAMF7
